Source: Rummagene, which extracts columns of genes from supplementary tables. Genes are given as human symbols even where the study used another organism, and not in the table's order.

Genes (9): LMNA, ERCC6, CNBP, BANF1, ERCC8, ZMPSTE24, BLM, DMPK, WRN
Column: fneur-09-00601.nxml--Gene
Caption: weakness. No noteworthy increased risk of cancer amongst these disorders has been reported (Table **1**)  Overview comparing myotonic dystrophies with selected nuclear envelope- and DNA repair- linked progeroid syndromesDMPKCNBPLMNAZMPSTE24BANF1WRNBLMERCC8ERCC6

Paper: PMC6095001
